Paper: PMC5657298
Source: Rummagene, which extracts columns of genes from supplementary tables. Genes are given as human symbols even where the study used another organism, and not in the table's order.

Column: v1.xml-Table_1-Gene_Symbol
Genes (43): ACTC1, ACTN2, BRAF, CAV3, CPT2, CRYAB, CSRP3, DES, DMD, DSC2, DSG2, DSP, EMD, GAA, HADHA, HRAS, JUP, KRAS, LAMP2, LDB3, LMNA, MIB1, MYBPC3, MYH7, MYL2, MYL3, MYOZ2, PKP2, PRKAG2, PTPN11, SGCD, SLC22A5, SOS1, SPRED1, SYNE1, SYNE2, TCAP, TNNC1, TNNI3, TNNT2, TPM1, TTN, VCL
